Source: Rummagene, which extracts columns of genes from supplementary tables. Genes are given as human symbols even where the study used another organism, and not in the table's order.

Genes (60): DAPK3, BAZ1B, PRKACA, DAXX, MAPK9, NOTCH1, PIM1, CDKN2A, NOTCH4, MAPK3, ITPKB, PFKFB2, RPS6KB1, AKT2, RNF20, RPS6KA3, ELF4, PLK1, EP300, PPM1D, AKT1, TRIM28, TP73, S100A13, PBRM1, FHIT, MDM2, SF1, PPP1CA, ATR, MAPK14, MDC1, MAPK1, PPP2CB, USP7, H2AX, NUMB, TFAP4, CDKN2AIP, PPP2CA, BCL3, PPP1CB, CDKN1A, EWSR1, MAPK11, SRSF2, CSNK1D, PRKAA2, ATM, ABL1, TP53, PRKCA, PRKAA1, MDM4, YTHDC1, MAPKAPK2, RARB, CRABP2, PRKCB, PPP1CC
Column: Table_4.XLS-S5_4_Aging_UP_77_Symbol-Unnamed_1
Caption: GTEx and UK are enriched for phosphoprotein, alternative splicing, acetylation, complement, and synapse (see **Supplementary Table 5.1**)  Click here for additional data file

Genes (13): GRIN2B, GSK3A, GRIN2A, NEDD4L, PRKCA, STMN2, PRKACA, MAPK1, PIN1, GNB1, MYC, DUSP3, SRC
Column: Table_4.XLS-S5_6_Aging_DOWN_42_Symbol-Unnamed_1
Caption: GTEx and UK are enriched for phosphoprotein, alternative splicing, acetylation, complement, and synapse (see **Supplementary Table 5.1**)  Click here for additional data file

Genes (36): VWA7, TMEM69, RBBP4, HMCES, KAZN, TAS1R3, ROS1, GNB1, MAGI1, TRAF5, BTBD1, NCKIPSD, MS4A4A, GALNT14, CLCA4, MS4A5, SDHB, KIF3B, NPPA, ATAD3B, MYOM1, EYA3, SAMD11, ALPL, DPH2, DVL1, PLCH2, ZNF208, TMEM52, ATP11A, IGF2BP2, C4A, ZNF793, INTS6, MLF2, PRC1
Column: Table_1.XLS-S1_1_Aging_GTEx_UK70Less_Lists-Unnamed_3
Caption: or High vs. Normal were combined as the DEGs for that brain region (see **Supplementary Table 1**)  Click here for additional data file

Genes (37): OVGP1, STEAP3, MPC2, GRID1, NOL9, DAB1, MT1F, CC2D1B, SPRED1, FBXO2, HCRTR1, TMEM169, MCCC1, TMEM240, BAG5, PRKCZ, CDC42, FRAS1, POU5F2, ZNF518B, FBXO16, TMEM278, RNF207, WASF2, ATAD3C, ARL6, C4B, PRDM5, AHCYL1, AQP1, TSPAN17, HES3, RXRG, CTNNBIP1, NPIPA5, FBLN5, GNAO1
Column: Table_1.XLS-S1_1_Aging_GTEx_UK70Less_Lists-Unnamed_4
Caption: or High vs. Normal were combined as the DEGs for that brain region (see **Supplementary Table 1**)  Click here for additional data file

Genes (37): LANCL2, TNFSF4, DRAM2, LRFN2, AEBP1, RHBDL3, SST, CAMTA1, MS4A7, SASS6, RHCG, VWA1, MT1G, SKAP1, ZBTB48, FKBP1C, NPPA, TNS1, LY86, DCX, B4GALT2, TBXAS1, GYG2, SLC15A2, TTL, GNB1, STX12, ZCCHC4, FOCAD, STAT4, MT1H, PIK3CD, CALML6, CD164L2, RAP1A, MCF2L2, DHDDS
Column: Table_1.XLS-S1_1_Aging_GTEx_UK70Less_Lists-Unnamed_5
Caption: or High vs. Normal were combined as the DEGs for that brain region (see **Supplementary Table 1**)  Click here for additional data file

Genes (38): GRIK3, SPARC, NUB1, RGMB, ITGB4, RPS6KA1, MLF2, YTHDF2, TMEM201, FBXO48, DIP2C, KCNA3, RALB, ELL2, EPB41L1, ATP1A1, TMEM54, RBFOX2, FOXJ1, ABHD1, CRABP1, UBE4B, LAMP1, TOM1L2, MARVELD1, MS4A14, CCNE1, MORC4, KALRN, PTPRU, PRKCZ, CYB561D1, INPP4B, MT1H, C4A, RER1, MORN1, CERKL
Column: Table_1.XLS-S1_1_Aging_GTEx_UK70Less_Lists-Unnamed_6
Caption: or High vs. Normal were combined as the DEGs for that brain region (see **Supplementary Table 1**)  Click here for additional data file

Genes (33): SMARCC1, TLX2, ITGA4, PHACTR1, AGTRAP, GMPR, NDST4, SOCS2, PLEC, KCNMB2, MICAL3, IPO13, TP73, BRINP3, GNPTAB, TDRKH, VPS25, IGSF21, CFAP263, ROPN1B, KIF1B, PIP4K2B, ANGPT1, OTOS, KCNAB2, MGAT5, CYP2J2, RHCG, SBSN, DDX24, KHDRBS1, C4B, HPCA
Column: Table_1.XLS-S1_1_Aging_GTEx_UK70Less_Lists-Unnamed_7
Caption: or High vs. Normal were combined as the DEGs for that brain region (see **Supplementary Table 1**)  Click here for additional data file

Genes (34): RORC, SLC6A11, LPCAT3, MIIP, PRSS54, PDPN, TRAF5, ZFHX2, CRYGS, REEP3, NAT10, PSMC5, PSME3, TNFRSF25, PPP2R2C, NDUFAF3, MATCAP1, LRRC8B, CTH, LHFPL1, KIF21B, EWSR1, NEGR1, MAGI1, TARDBP, TMEM169, RBBP4, SMTNL2, SYT11, TRIM16, CHD5, INTS6, NISCH, HLA-DQA1
Column: Table_1.XLS-S1_1_Aging_GTEx_UK70Less_Lists-Unnamed_8
Caption: or High vs. Normal were combined as the DEGs for that brain region (see **Supplementary Table 1**)  Click here for additional data file

Genes (34): NECAP2, PLEKHM2, DHRS3, ZFP2, ABI3BP, KIFAP3, SPRED1, EXPH5, DCUN1D1, RAP1A, TTL, NSD1, PUS7L, CTNNBIP1, TSPAN8, AEBP1, GLT8D2, MFN2, RASL11B, INCENP, OLFM1, CAST, ARL6, FRAS1, RNF152, YRDC, EAF1, GMPR, S100A7, CIMAP3, MAP4, STAT4, MAL2, CCL24
Column: Table_1.XLS-S1_1_Aging_GTEx_UK70Less_Lists-Unnamed_9
Caption: or High vs. Normal were combined as the DEGs for that brain region (see **Supplementary Table 1**)  Click here for additional data file

Genes (31): DPT, AMBN, MAP7D2, UST, LAMC1, FOCAD, ELFN1, TEKT3, SLC25A34, FRMD4A, NPC2, SKAP1, PAPPA2, ZNF827, VENTX, SF3A3, MT1G, MRPS17, ZC3H12D, RERG, SLC9A6, ACBD4, POC1A, TBC1D16, CLGN, GABPB2, CROCC, RPP21, ELL2, PRDM2, FBXO44
Column: Table_1.XLS-S1_1_Aging_GTEx_UK70Less_Lists-Unnamed_10
Caption: or High vs. Normal were combined as the DEGs for that brain region (see **Supplementary Table 1**)  Click here for additional data file

Genes (34): RASGRF2, MAGI1, ARHGEF19, PLD4, CRABP1, GFAP, SORBS3, RBFOX2, MS4A6A, ZNF518B, NNT, INPP4B, IFNLR1, GRIK1, LAMC1, CHI3L1, ZNF713, ALPK1, BMP2K, SLC29A4, MRTO4, PROCR, PAK1, MARVELD1, ENO2, EPS8, AKIRIN1, KAZN, ARPC5, BBS5, SZRD1, RORC, STAT4, TSPAN5
Column: Table_1.XLS-S1_1_Aging_GTEx_UK70Less_Lists-Unnamed_11
Caption: or High vs. Normal were combined as the DEGs for that brain region (see **Supplementary Table 1**)  Click here for additional data file

Genes (31): PIEZO2, ITGB4, SOCS2, NPL, AQP1, SLC2A5, PPT1, QDPR, CX3CL1, SOX13, TNIP3, NREP, IFI44L, AGMAT, MX1, RGL1, CDT1, DSCC1, BEND4, OR51S1, RCAN3, CPNE2, PRSS3, TMCO4, RPL7L1, C5, CAMSAP1, PNOC, TMEM222, CAMK2N1, MS4A4A
Column: Table_1.XLS-S1_1_Aging_GTEx_UK70Less_Lists-Unnamed_12
Caption: or High vs. Normal were combined as the DEGs for that brain region (see **Supplementary Table 1**)  Click here for additional data file

Genes (32): PTDSS2, SFXN1, DHRS9, GALNTL6, DET1, PPP1R12B, BRMS1, CHI3L1, ULK2, CX3CL1, IFNLR1, GRM3, APLNR, KDSR, SDHB, AEBP1, FASN, SKP2, PRSS2, FAM43B, HADHA, ACP5, ZNF83, HSD11B1, UBXN10, EBNA1BP2, CAMK1D, SRRM1, CDIPT, SYTL1, C4A, SMTNL2
Column: Table_1.XLS-S1_1_Aging_GTEx_UK70Less_Lists-Unnamed_13
Caption: or High vs. Normal were combined as the DEGs for that brain region (see **Supplementary Table 1**)  Click here for additional data file

Genes (32): SOX13, CENPV, CAMK2N1, GFOD2, PAQR7, HIP1, DENND4C, MED8, MACROD1, KCNJ5, OSCAR, PIGV, ZNF346, MYPN, HLX, MRPL15, SLC30A6, BEND7, UBXN10, MYL7, NPTX1, EPHA8, ERGIC1, HMBOX1, ELK4, BIRC3, RNF152, NETO2, NDUFC2, MAOB, C4B, TMEM39B
Column: Table_1.XLS-S1_1_Aging_GTEx_UK70Less_Lists-Unnamed_14
Caption: or High vs. Normal were combined as the DEGs for that brain region (see **Supplementary Table 1**)  Click here for additional data file

Genes (30): EPHX1, PHACTR4, LIPH, NR2E1, LYPLA2, SLC9A7, HSD11B1, LPGAT1, CISD1, LTBP4, TMEM200C, AARD, FNDC3A, EDA2R, TET3, RNF11, ZBTB8B, UBXN11, PINK1, PHKG1, TRMT112, PNMA2, PLD5, DBNDD2, ITPKB, NT5DC2, SEC16A, TSPAN17, SEC11A, TMEM119
Column: Table_1.XLS-S1_1_Aging_GTEx_UK70Less_Lists-Unnamed_15
Caption: or High vs. Normal were combined as the DEGs for that brain region (see **Supplementary Table 1**)  Click here for additional data file

Genes (31): OLFM1, ARV1, QTMAN, EXTL1, PRAF2, MS4A6A, SPRYD4, ERI1, KIF6, ZNF346, ZDHHC18, EPS15, DPH2, CAMKMT, AGO4, MRPS15, REEP1, PHYHD1, SYNGAP1, ASCL1, EIF4G3, TNFAIP2, TXLNA, UBE3A, SNRPN, RORB, SMPD1, SELPLG, SLC9A9, SYS1, IARS2
Column: Table_1.XLS-S1_1_Aging_GTEx_UK70Less_Lists-Unnamed_16
Caption: or High vs. Normal were combined as the DEGs for that brain region (see **Supplementary Table 1**)  Click here for additional data file

Genes (30): SYCP2L, VGF, TMEM222, EMC9, WSB2, MPC2, APEX1, ADORA3, MRPL23, NBAS, MS4A4E, USP48, CCDC17, NUPR1, CALY, AGPAT1, SIX3, PAX6, TSSK3, ZNF622, SESTD1, BTF3L4, DPY30, ST13, ZBTB9, TRNP1, WDR45, CDC37, TPD52, LZIC
Column: Table_1.XLS-S1_1_Aging_GTEx_UK70Less_Lists-Unnamed_17
Caption: or High vs. Normal were combined as the DEGs for that brain region (see **Supplementary Table 1**)  Click here for additional data file

Genes (31): TRDMT1, SOBP, ZFYVE9, SPG21, CROT, SCUBE3, WNT7B, NUPR1, CDC42, FAM76A, CYTH4, TRIM66, DHRS9, ACTG1, DOC2A, FKBP1C, ZCCHC17, DDX1, TMEFF2, SMYD5, HABP4, AK2, RNF10, FARP1, HLA-DRA, CRY2, FMR1, SLC22A6, ANKRD53, GLIS1, IRX3
Column: Table_1.XLS-S1_1_Aging_GTEx_UK70Less_Lists-Unnamed_18
Caption: or High vs. Normal were combined as the DEGs for that brain region (see **Supplementary Table 1**)  Click here for additional data file

Genes (31): ANXA4, AQP1, LANCL2, SFPQ, SYT3, DLGAP3, B9D1, ZFYVE16, RND1, TRADD, LRP8, CDC14B, SMYD5, TET3, KCNT1, UBE2I, TMEM39B, ADAM23, CCNE1, INO80E, SKP1, SYNPO, USP24, PCGF1, INF2, L2HGDH, NIPAL3, MACROD1, GRIN2B, ADARB2, FLT1
Column: Table_1.XLS-S1_1_Aging_GTEx_UK70Less_Lists-Unnamed_19
Caption: or High vs. Normal were combined as the DEGs for that brain region (see **Supplementary Table 1**)  Click here for additional data file

Genes (29): GLIPR1, STX12, C3AR1, DCTPP1, TIMM50, NUMB, TLX2, TGOLN2, XKR4, KCTD13, TAX1BP3, WIF1, NLGN3, REEP3, KCNJ5, MYBPHL, INMT, DUSP7, TRIP12, C1QL2, BCL2L2, IQCC, THRAP3, ROS1, POLB, NDC1, ANKRD42, CD52, WSB2
Column: Table_1.XLS-S1_1_Aging_GTEx_UK70Less_Lists-Unnamed_20
Caption: or High vs. Normal were combined as the DEGs for that brain region (see **Supplementary Table 1**)  Click here for additional data file

Genes (30): IQGAP3, TRHDE, GFAP, SQLE, ATG16L1, TMEM232, KRR1, HPCAL4, GLI1, EVA1B, KHDRBS1, VPS53, C1QL2, SGIP1, STAC2, GNPTAB, REEP1, LILRB2, TPGS2, FBXO10, CKMT2, TMTC2, TMEM234, BTBD2, VSIG4, XKR4, CBX4, ASIC4, GIMAP8, DENND2D
Column: Table_1.XLS-S1_1_Aging_GTEx_UK70Less_Lists-Unnamed_21
Caption: or High vs. Normal were combined as the DEGs for that brain region (see **Supplementary Table 1**)  Click here for additional data file

Genes (30): FCER1A, CDKL5, ANKRD13C, ITIH3, LPL, ACOT2, TTC39A, FAM167B, ZNF439, NBPF12, ANKRD28, PRKCD, GALNT14, GPRASP1, SGIP1, PTPRS, IMP4, DIO2, AFF3, OXTR, DLG2, RNF19B, LRRC1, DNALI1, SMAP2, UNC13B, ST6GALNAC6, FOXJ1, TREM2, ITSN1
Column: Table_1.XLS-S1_1_Aging_GTEx_UK70Less_Lists-Unnamed_22
Caption: or High vs. Normal were combined as the DEGs for that brain region (see **Supplementary Table 1**)  Click here for additional data file

Genes (30): GRIK3, MTPN, RASL12, RXRA, VTA1, TMEM169, HDAC1, FMNL1, OLFM1, SF3B4, UBE2V2, KCNQ3, FOXN2, ISCU, SLC9A2, IL17RC, MAP7D1, NEGR1, ASIC4, FN3K, ZNF93, GAB2, EHF, NFE2L1, CACNG8, ZFP69B, ZMPSTE24, ARPP21, AP1S2, BTBD1
Column: Table_1.XLS-S1_1_Aging_GTEx_UK70Less_Lists-Unnamed_23
Caption: or High vs. Normal were combined as the DEGs for that brain region (see **Supplementary Table 1**)  Click here for additional data file

Genes (27): NUPR1, RASSF3, TREX1, LIPA, ABCA5, RPA1, IGF1, SCMH1, SLC15A2, PIGK, ZMYND12, NTNG2, ADAMTSL4, HS3ST4, NTRK3, PAFAH1B3, MCTP2, TMEM87B, PRKCB, GPR26, SNCAIP, TOM1L1, TRIT1, ITGA9, MTBP, AKIRIN1, ITGB4
Column: Table_1.XLS-S1_1_Aging_GTEx_UK70Less_Lists-Unnamed_24
Caption: or High vs. Normal were combined as the DEGs for that brain region (see **Supplementary Table 1**)  Click here for additional data file

Genes (28): KALRN, PPT1, RAMP1, IGF2BP2, PTK2B, SLC27A3, AGPS, TTL, GNG3, MUTYH, RRP8, MEX3C, PPP2R2D, PARP3, EBNA1BP2, BEST1, CTDSPL, CA9, MYH7B, MSL1, EVC, SSX2IP, ENTPD6, SLFNL1, HMBS, ANXA4, PYDC1, JPH1
Column: Table_1.XLS-S1_1_Aging_GTEx_UK70Less_Lists-Unnamed_25
Caption: or High vs. Normal were combined as the DEGs for that brain region (see **Supplementary Table 1**)  Click here for additional data file

Genes (27): ROPN1B, ZDHHC3, MT1F, FLRT1, PPCS, CDON, TBC1D1, WDR36, MTMR10, CC2D1B, VAMP3, ST3GAL3, ZNF793, BSCL2, CRTC2, IFT74, HIP1, SCAND1, CCDC24, MGAT5, SPRN, PTGR3, ANKRD13B, GRID1, CRMP1, PFKP, ING5
Column: Table_1.XLS-S1_1_Aging_GTEx_UK70Less_Lists-Unnamed_26
Caption: or High vs. Normal were combined as the DEGs for that brain region (see **Supplementary Table 1**)  Click here for additional data file

Genes (28): ZDHHC9, UBXN4, DCTPP1, B4GALT2, IL17RE, MMACHC, SCUBE3, STAMBPL1, SEC62, DOCK3, DCX, OMA1, DNAJB5, MT1G, RNASE6, OLFM2, THAP7, PPP2R2C, ZNF518B, RNF121, NR3C2, EEF2K, PTCH2, BCHE, DCST2, WFDC1, GLRA1, GLMN
Column: Table_1.XLS-S1_1_Aging_GTEx_UK70Less_Lists-Unnamed_27
Caption: or High vs. Normal were combined as the DEGs for that brain region (see **Supplementary Table 1**)  Click here for additional data file

Genes (28): A2M, IL17RC, NAV3, RGMB, CYP4Z1, MT1H, MUC1, CYP2J2, KCNA6, PPP2R2C, ADCY1, BAIAP2L2, SCGN, SHROOM2, ECH1, DR1, GNPTAB, PDE4D, AHNAK2, RASL11B, PCBP4, THSD7B, FAS, FNDC9, KLHL27, LGR4, ERI3, SST
Column: Table_1.XLS-S1_1_Aging_GTEx_UK70Less_Lists-Unnamed_28
Caption: or High vs. Normal were combined as the DEGs for that brain region (see **Supplementary Table 1**)  Click here for additional data file

Genes (28): DYNLT5, GPX7, PRMT6, CHRDL1, NTRK1, MOCS1, SYNPR, WNT7A, NFIA, ZNF827, MAST2, GRIK3, PCYT1B, RORC, TTC39C, NOSTRIN, NAV2, SH3RF2, ZNF185, MAOB, ATPAF1, KCNMB2, RACGAP1, DLGAP4, SOX15, GXYLT2, NEK2, FMNL2
Column: Table_1.XLS-S1_1_Aging_GTEx_UK70Less_Lists-Unnamed_29
Caption: or High vs. Normal were combined as the DEGs for that brain region (see **Supplementary Table 1**)  Click here for additional data file

Genes (26): LRFN2, CMPK1, TTC21A, ZFHX2, APOBEC3F, SVOP, PTPN22, ZIC4, HENMT1, CD302, IGSF21, GFAP, E2F1, PPOX, AGPS, FXYD7, RNF11, CAMK4, ECHDC2, FPGT, APOOL, ANKRD42, EDA2R, WDR1, MAP3K4, NNT
Column: Table_1.XLS-S1_1_Aging_GTEx_UK70Less_Lists-Unnamed_30
Caption: or High vs. Normal were combined as the DEGs for that brain region (see **Supplementary Table 1**)  Click here for additional data file

Genes (26): FAF1, RNF13, SCYL2, CHD1, TMIE, ACOT11, DCHS2, OLFM1, TTLL7, WSB2, ELOVL5, MAGI1, TAF13, ACP5, KIAA0040, NREP, HSD11B1, CRHR2, MED12, MYO16, KCNH2, SESTD1, RAB14, MRPL2, MRPL37, RSPH3
Column: Table_1.XLS-S1_1_Aging_GTEx_UK70Less_Lists-Unnamed_31
Caption: or High vs. Normal were combined as the DEGs for that brain region (see **Supplementary Table 1**)  Click here for additional data file

Genes (26): EXPH5, C5, PSMA5, MROH7, DAB1, UBE2E3, DPYSL4, MYO1D, NTN5, OGDHL, P4HA2, TBL1XR1, EIF5, EEIG2, HHAT, CFH, QDPR, ZNHIT6, RNF11, SFXN1, TMEM132D, UST, TCEAL1, FRMD4A, PARP3, ZC3H12D
Column: Table_1.XLS-S1_1_Aging_GTEx_UK70Less_Lists-Unnamed_32
Caption: or High vs. Normal were combined as the DEGs for that brain region (see **Supplementary Table 1**)  Click here for additional data file

Genes (25): RASGRP1, AMFR, ZNF346, EPS15, ADAMTS17, ACACA, TYW5, CLU, TRIM62, MRPL18, TTC4, AP2M1, SGIP1, LMOD1, EPHA6, CLCA4, ELFN1, GK5, TMPO, TRPC4, WDR77, RASL10A, MAGI1, ALPL, SYT9
Column: Table_1.XLS-S1_1_Aging_GTEx_UK70Less_Lists-Unnamed_33
Caption: or High vs. Normal were combined as the DEGs for that brain region (see **Supplementary Table 1**)  Click here for additional data file

Genes (26): TMEM181, KLF15, IL12RB2, PKN2, ABTB2, ZNF518B, AEBP1, KCNIP4, SLC6A17, H6PD, INSL5, RCAN3, MAGI3, NFX1, BTF3L4, HCRTR1, AREL1, SOX13, ICMT, GRIK1, ZNF547, ABI2, CAMSAP1, NR2E1, SYN3, MAOB
Column: Table_1.XLS-S1_1_Aging_GTEx_UK70Less_Lists-Unnamed_34
Caption: or High vs. Normal were combined as the DEGs for that brain region (see **Supplementary Table 1**)  Click here for additional data file

Genes (26): RPGRIP1L, BCAS2, MYL7, EDA2R, IKBKE, SEPSECS, ZFYVE9, STOM, MMADHC, PARP6, HFM1, ROS1, NTS, EXPH5, PNOC, PLD4, KIF5A, LPL, HIVEP3, ZNF326, B4GALT2, LRRC7, PTDSS2, RORB, ADAM23, CP
Column: Table_1.XLS-S1_1_Aging_GTEx_UK70Less_Lists-Unnamed_35
Caption: or High vs. Normal were combined as the DEGs for that brain region (see **Supplementary Table 1**)  Click here for additional data file

Genes (25): CSTF1, FAM171A2, PAX6, PTBP2, DENND4C, ZNF697, SEL1L3, SPATA18, NDC1, LRRC9, FASTKD4, PTCHD1, CYB561D1, PLCB2, TRIP12, CCDC18, NEGR1, SOWAHD, SCAMP5, GFOD2, BRPF3, SKP2, SLC25A22, FGFR3, PCGF3
Column: Table_1.XLS-S1_1_Aging_GTEx_UK70Less_Lists-Unnamed_36
Caption: or High vs. Normal were combined as the DEGs for that brain region (see **Supplementary Table 1**)  Click here for additional data file

Genes (26): PDE4DIP, RFC1, CAMKK2, TRIB1, SYT17, CRY2, CLEC7A, CNTN4, ZFAND5, NAALAD2, GPR88, TMEM59, NEK9, PXDN, ANXA2, MARK2, UPP1, BRINP3, IDI1, HMBOX1, PLD5, MITF, BCAR3, KAZN, TBC1D1, DPYD
Column: Table_1.XLS-S1_1_Aging_GTEx_UK70Less_Lists-Unnamed_37
Caption: or High vs. Normal were combined as the DEGs for that brain region (see **Supplementary Table 1**)  Click here for additional data file

Genes (25): KIF21B, MRPL37, DLG2, PTP4A2, HENMT1, CRMP1, CBLN1, KLF8, SUMF1, CCNG2, DDIT4L, RXRG, SASS6, TESK2, MPHOSPH8, BCL7B, RND1, RNF115, UCN, SPOCK1, ARHGAP20, SMPD1, UNC13B, CAPS2, SLC44A3
Column: Table_1.XLS-S1_1_Aging_GTEx_UK70Less_Lists-Unnamed_38
Caption: or High vs. Normal were combined as the DEGs for that brain region (see **Supplementary Table 1**)  Click here for additional data file

Genes (25): FRAS1, TRMT13, MIPOL1, PIGS, XKR3, AMPD2, CSNK1A1, TACSTD2, ENSA, GNG4, TTL, OXER1, WIF1, SST, ATXN7L2, RHBDL3, VGF, MAB21L2, EPHB6, BRI3, PBRM1, ANKRD28, PRAF2, PYCARD, ITGAV
Column: Table_1.XLS-S1_1_Aging_GTEx_UK70Less_Lists-Unnamed_39
Caption: or High vs. Normal were combined as the DEGs for that brain region (see **Supplementary Table 1**)  Click here for additional data file

Genes (25): TCF4, HNRNPDL, HEY2, ATG4C, CLEC5A, WDR45, EPHA6, PRPF38B, SLC6A9, TRHDE, GALNT15, CELF3, RALB, POC1A, NLE1, MRPL9, MYO5C, GTF2H5, PLEKHH2, TMEM170A, WNT7B, PTP4A1, RBM18, PEX3, GSTM5
Column: Table_1.XLS-S1_1_Aging_GTEx_UK70Less_Lists-Unnamed_40
Caption: or High vs. Normal were combined as the DEGs for that brain region (see **Supplementary Table 1**)  Click here for additional data file

Genes (25): CHRNB2, TTC31, DIO2, BID, SH2D1B, AHCYL1, SOBP, ZNF518B, SNCA, DNAJC6, MEF2C, SYT3, ZNF775, CLCA4, VCP, DCX, PTPRM, FDPS, OR5K2, TOP2B, CLIP4, STXBP3, MGAT5, ARK2C, ULK2
Column: Table_1.XLS-S1_1_Aging_GTEx_UK70Less_Lists-Unnamed_41
Caption: or High vs. Normal were combined as the DEGs for that brain region (see **Supplementary Table 1**)  Click here for additional data file

Genes (25): CYB5D1, RBP7, ENTREP3, PCSK1, BEND4, OR5K1, NLGN3, RAP1GDS1, NETO2, SGIP1, ITGA9, TMEM38A, SYT11, SMAD1, TMEM169, TMEM150A, BTBD1, PENK, ATP11B, OLFM4, ANP32E, TNFRSF8, SYNPO, CHI3L2, SLC30A4
Column: Table_1.XLS-S1_1_Aging_GTEx_UK70Less_Lists-Unnamed_42
Caption: or High vs. Normal were combined as the DEGs for that brain region (see **Supplementary Table 1**)  Click here for additional data file

Genes (26): PPAN, SERBP1, POLB, ANKRD23, PRKCB, GFRA3, PMP2, MOV10, NDST3, UGT8, HSD11B1, SOAT1, NBPF10, HS2ST1, NEDD4, GALNTL6, RIMS1, FGD2, BTBD2, PYGB, MEF2D, GRIK5, EAF1, SLC25A44, PNN, OXSR1
Column: Table_1.XLS-S1_1_Aging_GTEx_UK70Less_Lists-Unnamed_43
Caption: or High vs. Normal were combined as the DEGs for that brain region (see **Supplementary Table 1**)  Click here for additional data file

Genes (24): FNDC9, CCT3, GRPR, XKR4, ZAP70, ATCAY, IFNE, ERGIC1, PTPRS, AMBN, PHYH, NBPF10, ADPRHL1, MST1R, SETD7, MSL1, ANKRD13C, ZNF229, RPGR, DYNC2LI1, IRF8, YEATS2, MYRIP, PEX19
Column: Table_1.XLS-S1_1_Aging_GTEx_UK70Less_Lists-Unnamed_44
Caption: or High vs. Normal were combined as the DEGs for that brain region (see **Supplementary Table 1**)  Click here for additional data file

Genes (26): ADRA1D, LHFPL1, ETFDH, TYW3, TRIM14, TSPAN5, PTK2B, PTGR3, USP27X, NDUFS2, STEAP3, GABPB2, MAGEB17, TENM2, RASSF2, SF3B4, PGR, MS4A5, TOMM40L, AZIN1, KCNQ3, ZNF197, GNAI1, TSPAN17, STARD7, SGIP1
Column: Table_1.XLS-S1_1_Aging_GTEx_UK70Less_Lists-Unnamed_45
Caption: or High vs. Normal were combined as the DEGs for that brain region (see **Supplementary Table 1**)  Click here for additional data file

Genes (26): MTPN, TLL1, HES3, G6PD, SRGN, RPL7L1, ORAI2, CHTOP, KIF3B, DTNBP1, DOCK3, FAM78B, CCPG1, STRBP, DIP2A, PIGK, GYPC, TOMM40L, HS3ST4, HPCA, AK1, SURF6, OLFM2, ZNF346, ANP32E, RGS10
Column: Table_1.XLS-S1_1_Aging_GTEx_UK70Less_Lists-Unnamed_46
Caption: or High vs. Normal were combined as the DEGs for that brain region (see **Supplementary Table 1**)  Click here for additional data file

Genes (24): RAD50, GRM3, CREB3L4, RNF19B, PHYHD1, ASPHD2, PXK, SHROOM2, MNS1, FAT1, LY86, PTPN18, TUBA1A, AGPAT1, HMBS, MAEL, S100A16, ACOT13, DYNC2I1, CEP350, WWC2, TLR7, AK5, DUSP12
Column: Table_1.XLS-S1_1_Aging_GTEx_UK70Less_Lists-Unnamed_47
Caption: or High vs. Normal were combined as the DEGs for that brain region (see **Supplementary Table 1**)  Click here for additional data file

Genes (25): HPCA, SELPLG, SCUBE3, TUBA1B, USP33, PDGFA, TFPI, CHRDL1, CD58, ELL2, MRPL15, RXRA, SKIC3, UAP1, MDC1, CDK5, SLC7A5, FSHR, MAGI1, RAB13, SLC27A3, MPC2, NPTXR, PDE3A, ANKRD13B
Column: Table_1.XLS-S1_1_Aging_GTEx_UK70Less_Lists-Unnamed_48
Caption: or High vs. Normal were combined as the DEGs for that brain region (see **Supplementary Table 1**)  Click here for additional data file

Genes (24): ATP2C1, PHF1, CNTN2, HYAL3, GNPDA1, MAOB, DCAF6, SEMA6D, BCHE, SCUBE1, DCST2, LANCL2, TNS1, NPL, RALBP1, TMSB4X, NCOA6, RAB13, PAM, NPFFR1, TTLL7, AARD, PBX1, GNPTAB
Column: Table_1.XLS-S1_1_Aging_GTEx_UK70Less_Lists-Unnamed_49
Caption: or High vs. Normal were combined as the DEGs for that brain region (see **Supplementary Table 1**)  Click here for additional data file

Genes (24): POPDC3, LZIC, ADAM17, TMED5, MOCS1, XKR4, ADAM28, OLFM1, REEP3, AASDH, PBXIP1, ACER3, TIPRL, DLG3, RAB6B, GDF10, ZNF518B, NREP, PWWP2B, ADCY1, DYNLL2, CLK2, UCK2, CTDSP1
Column: Table_1.XLS-S1_1_Aging_GTEx_UK70Less_Lists-Unnamed_50
Caption: or High vs. Normal were combined as the DEGs for that brain region (see **Supplementary Table 1**)  Click here for additional data file

Genes (23): DYNLT5, LRFN2, HMGN2, VWA3A, WDR74, FBXO10, CYTH4, TMEM170B, SYT16, DCUN1D5, LRRC3B, LOX, WSB2, NES, DR1, NHEJ1, KCNK2, MFSD1, GLT8D2, IAH1, TADA1, ASTN1, KRTCAP2
Column: Table_1.XLS-S1_1_Aging_GTEx_UK70Less_Lists-Unnamed_51
Caption: or High vs. Normal were combined as the DEGs for that brain region (see **Supplementary Table 1**)  Click here for additional data file

Genes (23): ST6GALNAC6, ARPP19, FAM20B, PIN1, PKD2, PSMG1, CAPZA1, UGGT2, THBS3, SLC26A2, UST, NHERF2, MAEL, TTC14, TAF8, SP140L, HENMT1, FXYD7, METTL25B, TRMT112, RNF10, MMRN1, NNAT
Column: Table_1.XLS-S1_1_Aging_GTEx_UK70Less_Lists-Unnamed_52
Caption: or High vs. Normal were combined as the DEGs for that brain region (see **Supplementary Table 1**)  Click here for additional data file

Genes (22): SRGAP2, SNX15, TFRC, PPIL6, GALNT1, DLG2, OLFM1, MID1IP1, PLD4, B3GNT7, HIBADH, MYO16, TIPRL, SLC29A3, CACNA1E, LAMC1, MGAT4B, TCP10L, CAT, AIM2, L2HGDH, CLCC1
Column: Table_1.XLS-S1_1_Aging_GTEx_UK70Less_Lists-Unnamed_53
Caption: or High vs. Normal were combined as the DEGs for that brain region (see **Supplementary Table 1**)  Click here for additional data file

Genes (22): UBXN7, GPR26, ASPNAT, GRIN2B, DPYSL4, ARHGAP26, WDR47, OTOS, RHOD, NME7, CD74, MYADM, SLC2A5, CCDC66, SOCS6, PDGFA, NUMB, SLC9A2, HSD17B7, RXRB, R3HCC1, POU2F1
Column: Table_1.XLS-S1_1_Aging_GTEx_UK70Less_Lists-Unnamed_54
Caption: or High vs. Normal were combined as the DEGs for that brain region (see **Supplementary Table 1**)  Click here for additional data file

Genes (21): MRPL21, PRRX1, SST, JAK1, CDH23, KIF21B, PDE6B, CSF1R, ITGA9, PPP2R2D, KCNS1, TAF13, TAF11, RNPEPL1, TPGS2, ULK2, TBX19, RIOK3, VAMP4, LFNG, PKN2
Column: Table_1.XLS-S1_1_Aging_GTEx_UK70Less_Lists-Unnamed_55
Caption: or High vs. Normal were combined as the DEGs for that brain region (see **Supplementary Table 1**)  Click here for additional data file

Genes (22): GRK5, DUSP7, LANCL1, ANO5, TOR1AIP2, PI4K2B, SPRN, NETO2, IFFO1, PACS2, AMZ1, ASTN1, IPO9, DRC11L, GLRA1, ZNF439, CELSR2, LRRC1, SUCO, EPHA5, ANO7, NEBL
Column: Table_1.XLS-S1_1_Aging_GTEx_UK70Less_Lists-Unnamed_56
Caption: or High vs. Normal were combined as the DEGs for that brain region (see **Supplementary Table 1**)  Click here for additional data file

Genes (22): RNF121, NETO2, CSDE1, CEBPA, DLEC1, TMEM119, ZBTB37, RNPEP, RELL1, SIPA1, ERCC5, PHLDA1, TDO2, PGM3, METTL1, HUS1, ARHGEF2, LMAN1L, TUBGCP4, FAM20B, TIMM17A, ZNF93
Column: Table_1.XLS-S1_1_Aging_GTEx_UK70Less_Lists-Unnamed_57
Caption: or High vs. Normal were combined as the DEGs for that brain region (see **Supplementary Table 1**)  Click here for additional data file

Genes (21): BEST3, DYRK2, RWDD2A, PGM2, SLC36A2, WWC2, TMEM183A, SLC22A15, DYRK3, CPLX3, TRDMT1, SLC5A3, SELPLG, UPP1, SOAT1, KCNA6, TMIE, KDELR2, FOXN2, IVL, XPR1
Column: Table_1.XLS-S1_1_Aging_GTEx_UK70Less_Lists-Unnamed_58
Caption: or High vs. Normal were combined as the DEGs for that brain region (see **Supplementary Table 1**)  Click here for additional data file

Genes (20): SORD, TRIM35, RBM34, SLC36A1, LZIC, PHKG1, GRIK2, DAGLB, KIF26B, GRPR, TK2, PTH1R, TMEM132B, IRAK3, RACGAP1, PDXP, RFC1, CEP350, MAN1A2, STX6
Column: Table_1.XLS-S1_1_Aging_GTEx_UK70Less_Lists-Unnamed_59
Caption: or High vs. Normal were combined as the DEGs for that brain region (see **Supplementary Table 1**)  Click here for additional data file

Genes (21): SYDE2, MAGEB17, NPL, CKLF, SLC15A4, ARHGAP10, RGL1, SMAP1, SVOP, RPH3A, CMTM4, POLR3C, CYTH4, RIN3, TREX1, ABHD11, DCHS1, CNIH3, PARM1, CD164, ZNF513
Column: Table_1.XLS-S1_1_Aging_GTEx_UK70Less_Lists-Unnamed_60
Caption: or High vs. Normal were combined as the DEGs for that brain region (see **Supplementary Table 1**)  Click here for additional data file

Genes (21): GRIN2B, PEG3, B3GAT2, UBA7, ZNF326, GRID2, THUMPD2, CAMK1, PUS1, WSB2, UBE2W, SNCA, SUSD1, PPFIBP1, MAOA, EDEM3, SNAP47, PTPN7, PRKAB2, TBC1D32, PON1
Column: Table_1.XLS-S1_1_Aging_GTEx_UK70Less_Lists-Unnamed_61
Caption: or High vs. Normal were combined as the DEGs for that brain region (see **Supplementary Table 1**)  Click here for additional data file

Genes (20): ANK2, TBC1D22B, RAB40B, AGAP4, DUSP7, RNF2, ZIM2, OXER1, CCAR1, PTPN3, ZBED6, HABP2, NGDN, PON3, ENSA, ABHD14B, RNF187, TMEM132D, FUCA2, KRTAP4-3
Column: Table_1.XLS-S1_1_Aging_GTEx_UK70Less_Lists-Unnamed_62
Caption: or High vs. Normal were combined as the DEGs for that brain region (see **Supplementary Table 1**)  Click here for additional data file

Genes (20): SRM, FAM25A, KCNK10, METTL9, SETD7, PLAGL1, SEC16B, NFASC, ZNF775, GIMAP8, MLLT11, SLMAP, RGS2, TRPC4, CTXN2, ITIH3, KRTAP4-4, RPUSD2, ACTA1, CLIP3
Column: Table_1.XLS-S1_1_Aging_GTEx_UK70Less_Lists-Unnamed_63
Caption: or High vs. Normal were combined as the DEGs for that brain region (see **Supplementary Table 1**)  Click here for additional data file

Genes (21): RHOV, FAM25C, SLC12A1, KCNH2, CBFB, TBC1D9, AREL1, DPY19L1, PLCH2, MAF, TOMM20, CDK18, AUP1, UCHL5, CDKL5, NFE2L3, B4GALT2, ULBP1, CP, KRTAP4-6, TDRKH
Column: Table_1.XLS-S1_1_Aging_GTEx_UK70Less_Lists-Unnamed_64
Caption: or High vs. Normal were combined as the DEGs for that brain region (see **Supplementary Table 1**)  Click here for additional data file

Genes (21): GRIK3, THEM5, MAK16, PARP6, RGS7, ANGPTL2, TLL1, FARP2, LOXL3, YOD1, ZNF141, AGAP5, TIMM17A, SLC12A1, SVOP, RIMS1, MMD, VIPR2, PDE1C, FLNB, TBC1D1
Column: Table_1.XLS-S1_1_Aging_GTEx_UK70Less_Lists-Unnamed_65
Caption: or High vs. Normal were combined as the DEGs for that brain region (see **Supplementary Table 1**)  Click here for additional data file

Genes (20): DNAH6, GPLD1, PFKFB2, TMEM183A, CDKL2, ZNF585B, GRIN2B, SCAMP5, AKT3, NELFA, GIT2, ADRA2A, FAM25G, TMEM59, FGF17, SPOCK3, CALN1, IQGAP2, NTNG2, TPM3
Column: Table_1.XLS-S1_1_Aging_GTEx_UK70Less_Lists-Unnamed_66
Caption: or High vs. Normal were combined as the DEGs for that brain region (see **Supplementary Table 1**)  Click here for additional data file

Paper: PMC8675870 (part 1 of 8)
